Paper: PMC7953140
Source: Rummagene, which extracts columns of genes from supplementary tables. Genes are given as human symbols even where the study used another organism, and not in the table's order.

Column: Table_1.xlsx-S1_PCD_gene_panel-Unnamed_1
Caption: were retained to be filtered by a PCD-related gene panel including 47 identified genes (**Supplementary Table 1**)  Click here for additional data file
Genes (37): CCDC39, CCDC40, CCNO, DNAAF11, DNAAF19, DNAAF6, DNAH1, DNAH11, DNAH5, DNAH6, DNAH8, DNAH9, DNAI1, DNAI2, DNAJB13, DNAL1, DRC1, DRC4, FOXJ1, GAS2L2, HYDIN, LRRC56, MCIDAS, NME5, ODAD1, ODAD2, ODAD4, OFD1, RPGR, RSPH1, RSPH3, RSPH4A, RSPH9, SPAG1, STK36, TTC12, ZMYND10
